Paper: PMC3443074
Gene lists read by software from the paper's tables and supplementary files (Rummagene). Names were converted to human gene symbols, whatever the organism studied; row order is not kept.

Column: 1755-8794-5-17.nxml--Gene
Caption: lengths (up to 400 bp) of the pyrosequencing approach. We decided to screen the **1**  Analyzed genesGJB2SLC26A4MYO15AOTOFCDH23TMC1TMPRSS3TECTATRIOBPTMIEPJVKESPNPCDH15ESRRBMYO7A
Genes (15): TECTA MYO7A ESPN SLC26A4 TMPRSS3 CDH23 PCDH15 GJB2 OTOF PJVK TMC1 MYO15A ESRRB TRIOBP TMIE
